Gene lists read by software from the paper's tables and supplementary files (Rummagene). Names were converted to human gene symbols, whatever the organism studied; row order is not kept.

Genes (29): PDK3 SPTLC2 ASS1 RPS19 STK26 ST14 TF CSNK2A1 PI4K2A IFNGR1 STK25 CAMK2B TFRC ADAM9 QDPR ITGB6 PROCR FN3K HEBP1 LTBR RRM2 PKLR PRKAG1 KALRN RTN4 APOD TIMP1 ERBB2 PYGM
Column: main.pdf-43-UCK2

Genes (5): NLRP2 GTPBP4 TACC1 IREB2 PPP4R2
Column: main.pdf-45-BPI

Genes (2323): LSR HINT1 LDHA CALU TFG C1orf116 EIF4G2 LDAH MRPS17 ITPA NOP2 DAB2IP MMS19 SEPTIN10 SACK1F STAG2 HSPA6 FDPS SLC25A5 CYFIP1 EDC4 TRIP13 BAIAP2L1 TRA2B ELF3 NOP14 BUB3 CHI3L1 GOLIM4 YIPF5 LBR ARF4 CKMT1A KIF5C VNN2 SRSF9 TMX2 MARCKSL1 SUMO4 GPX2 TMEM65 CCDC25 COPS4 LGALS3BP ADAR DYNC1H1 LONP1 SYMPK SNRPD2 GPN1 RGS4 REPS2 CHAMP1 AP2A2 STT3A PCBP3 G3BP2 PRXL2A GPKOW ACBD3 ACO2 CLPX RPL10 PRSS57 PLIN2 UGT1A9 AHCY CHD3 AMPD3 ABHD10 NCAPD2 PYGB CNOT11 ARHGDIA TSN THEM6 PDK1 MSH2 RABGGTA GNG2 PHF10 UTP18 MRPL19 UBAP2 CNNM4 TAGLN2 TP53I3 RRP7A LPP TLN2 PKM MRPL40 PTGR3 KALRN PTGES2 RSF1 RBBP6 ENSA PRKAG1 ARL1 GCNT3 LARS1 FAM91A1 CUL2 PCBD1 MRPL53 ALDH18A1 C12orf57 EMD GPHN HMGCL MAP7 GSDMD SYNJ2BP LRRC47 SRSF10 GGCX PPP4R3A FDFT1 CPT1A NT5E NDUFB5 SUN1 ATAD1 DYNLRB1 NDUFAF3 HNRNPD ATF7 STAT3 UGT8 DARS2 MRPL44 NDUFAF4 PRPF6 UBAP2L PRPF4 TMEM59 CTDSPL2 GCSH SSRP1 C9orf78 CHMP7 IMMT GPHRB PSMD12 VAPA MYO1F HSPE1-MOB4 FA2H DLD SHMT2 IDH3B EXOC4 RAB11FIP1 PSEN2 GFAP DLG3 NME1 POMK FADD PELP1 BAG3 EIF3H MIMS2 TBL2 FASN FUT5 PA2G4 CAPRIN1 CEP43 LRBA BCL7A ANK2 PPP4R1 NCLN MRGBP FMNL1 PTGR1 VPS50 FUCA2 FAM241A MMGT1 ATP4A ACYP1 COQ4 FUT3 AKAP1 AZGP1 FXYD3 STX5 ERGIC3 IWS1 PROCR SEPTIN9 STK25 TBCA CMAS PFKP MRPL45 CHD5 VSIG2 GSS CCAR2 ADI1 EIF4A1 COPG2 UFL1 BNIP1 VCP BPNT2 H2AJ ADK ISCU SLC30A9 HNRNPA1L2 PDIA6 RELCH GNAQ TMPRSS2 NIPSNAP1 PITRM1 NPTN IDH3A PRPSAP2 SAMD1 NEDD8 PAM16 ETV6 TPX2 AAMDC MIX23 INF2 RPS14 EIF3F CSNK2A3 KIAA1191 HMG20A TXNDC17 HSP90B1 AIMP1 TIMM17A AP1M2 GUK1 ANKRD22 SMIM22 DHX15 RABL3 NECTIN4 GLMN SCFD1 UBAC2 NQO1 IPO4 NSUN2 DNAJB14 XPO1 MRPS27 VAMP4 BET1 CALML4 CYCS FKBP2 XPO7 H2BC12L INTS4 PTCD3 DSC2 MCM6 NHSL3 LSM14A GNAI3 TBCD RPL11 ELMO3 MEPCE SMPD4 NELFA TXN MRPL47 RPN1 RAB17 PPIL1 SAAL1 NSDHL TOMM70 ITPK1 DCPH1 TMEM9 IFNGR1 BCAP31 EIF4A2 NOLC1 FAM20B DNAJB4 NUDT4 STK39 PPOX YWHAE EIF3I YWHAG NPM3 SNRPD1 TMCC1 NLN KIAA2013 NAA25 RPL13A CLPP PPP6R3 NUDT9 CAND1 CD46 EXOSC6 RALY NOL6 CPD DNM1 RPS16 EFNB1 PSEN1 GFM2 AVL9 POLR1C TCF12 MRPS18B TAB1 PRDX2 SEC61A1 SFT2D3 DNAAF5 SGTA DHRS3 MPO STK38L UBE3A EPHX2 GPS1 RPSA PSMC4 MRPL16 ARHGAP25 MPI AFG3L2 GAPVD1 REPS1 CDK1 ITGAL RPS12 SLC4A1AP BPI PARVA PKP2 PCYOX1 HDDC2 KRT19 B4GAT1 TOMM22 PSMD11 RAB6B PIH1D1 GMFG ITFG1 ZC3H4 IDH3G RPL27A B4GALT1 HSD17B11 TNPO1 MPC2 SH3GLB2 TUBB3 FLI1 ARHGEF16 NCF1 ABCE1 PXMP4 WDR36 CCDC6 DMBT1 GSTP1 ERP44 BABAM2 ITIH2 DEF6 EMG1 CPSF6 PDE2A FUBP3 EML2 GIPC1 TCP1 GSTM3 RCOR1 PPCS ESD EFTUD2 NOL11 CAMK2G UFSP2 TAPBPL EIF4E MLEC MCCC2 SPTAN1 TUBB2B PDCD6 TKFC ALDH1A1 EPB41L1 AK4 CNOT10 MYO1C RAB11FIP2 CELF1 PRPF31 TXNDC12 PAFAH1B3 RNASE2 LIPE CD55 RBM4 AGR2 UQCRC2 ERMP1 FAM114A1 SMS GADD45GIP1 PSME2 AK1 ACOT7 SMPDL3B RAB9A LYSMD3 LGALS3 YWHAZ ATP2B2 BCAR1 DNPH1 TMED2 KCMF1 GSTT1 EDC3 MGST3 RPS3A NHP2 NENF UBE2Q1 ASS1 ACY1 TUBB4A LRPAP1 WDR20 OCIAD2 SEC23IP BAG6 GALNT5 LRRC1 STK24 ATP1A1 CDC42EP5 FAF1 PDSS1 KARS1 EXOSC5 LEMD2 MARCKS ATAD3B CA12 SEC62 DDX1 OSGEP ANXA6 RTN4 MIA2 RFC3 GATAD2B KRT80 CHCHD2 RPAP3 MIS12 THEMIS2 POLDIP3 MICU2 SFN MACROD1 STBD1 EIF5AL1 EIF3A ATAD3A ACO1 SMIM20 HAT1 ALDOA NCOR2 DPM3 PDHB SNRPG MISP GGCT DECR1 CIRBP HSPH1 GANAB DNPEP DSG2 KPNA4 SYAP1 HIGD2A EIF5A PSMD14 USF1 CSNK2A1 CYB5R1 RFK CSE1L POLDIP2 NUP50 PEBP1 ATP1A2 TJP2 PGM3 FIS1 PYCR2 EIF2B4 SETSIP ABCB10 TEX264 PSMB3 HSPB1 ANAPC7 VTI1A TMEM106B ITGB6 G3BP1 NME2 SFXN2 RRP15 XPO5 CHCHD4 KRT3 TAOK3 PDLIM5 STX16 FASTKD4 MPZL2 PNPO DDB1 APBB1IP ERLIN1 VARS1 TARS1 PPA1 GM2A SCCPDH RPL23 DSTN ETFB RAB35 TCERG1 RPS15 CYP3A4 DCTPP1 PAIP1 BYSL HYPK AIFM1 SNRPA CTNNA2 FH CSTF3 DHX9 METTL1 AKR1C3 DDX19B EIF4G1 ZFYVE27 TTC1 RUSF1 NDC1 SHMT1 AP3M1 SRP14 LCLAT1 HSD17B7 CDH3 THOC1 LSM6 RNF128 SSR1 COA6 DCAKD ERO1A CCT3 SEC24A ZC3H15 TMEM33 PPP2R1A LYPLA2 FARSB TMOD4 RPS27L PRDM10 STX10 SCFD2 RETSAT SEPHS2 TUBB2A NOMO1 PDZD11 NDUFA2 PNPT1 TRIM25 CLN6 RRAS SPTBN1 MMUT CCT8 RAN RHOT1 EIF5A2 PKLR ALDH1B1 EIF2B5 SKIC2 SCARB2 IQGAP3 EIF3J ABR ALDH3A2 ADSS2 ATP2B3 EIF2S3B C19orf25 PMM2 ZFPL1 FNDC3A TSLIG2 ATP5ME TMEM192 LANCL1 RAB20 PI4K2A FARSA EIF1AY CCDC47 UBE2D3 NT5C BOP1 CRK PRXL2B SLC25A13 PTPRH PPP5C SET PSME3IP1 SUDS3 DHPS MTFP1 DLAT CHLSN EXT2 GPD2 CAMLG MAK16 PEX5 GART ATXN10 NDUFA9 ARF6 SRSF5 NUFIP2 LOC102724159 MRPS28 PSMD10 KIFC1 GCLC PPP1CC PTX3 JAGN1 DISC1 DRAP1 ILF3 SNRPA1 QDPR LZTFL1 EPS8 TMCO1 OSBPL8 POLR2I HSP90AA1 HNRNPH1 SRSF3 SRRM2 KIF11 MRPS35 GNL1 INPP4B FKBP9 NDUFA5 UQCRC1 ADD1 PTBP2 AARS2 RCN1 HLA-C VANGL1 MED21 S100A6 CSTF2T RPL18A PGRMC2 UTP6 MYH14 ASPH TCEA1 LMAN1 HEXIM1 NUP35 POM121C GATAD2A PSMD3 BCAS1 AGPAT2 PDZK1IP1 CREB1 MARCHF5 NIBAN2 FAF2 RERE HEBP2 HEATR4 BAD MAT2B TM9SF3 LRPPRC TMEM120A ATP2A2 RPS4Y1 RBM4B HOOK2 SELENOH ANKHD1 TSTD1 ARMC1 ILF2 ORC5 SARNP COPB2 C6orf120 PRRC2A NELFB MRPS7 VDAC1 BCAS2 PUS1 HGF PSMB5 TNFRSF10B IMP4 RRBP1 ECPAS CFL2 ESRP2 PFN2 CRAT RHPN2 CUL5 RNF149 PEX14 SACM1L IPO9 COQ8A GCA RBM17 HSPA2 CDK2 PUDP LGALS4 U2SURP LPCAT1 CZIB FAM241B ARID1B PPP1R8 EPS8L3 NCBP2 CCDC43 AP1S1 NIF3L1 BZW1 LGALS2 INTS9 SSB CKAP4 PSMD6 CCT5 GRSF1 STRIP1 CCDC124 PCM1 PDCD10 CSNK1A1 TIMP1 ATP1B3 ZNF326 GNA11 NUDCD2 SEC23A DDX3X TNPO3 UQCRFS1 MCRIP1 TRIM21 UBXN4 HSPD1 SMG9 STAU2 KRT6C UNC93B1 LYRM7 TBC1D4 CD59 PTBP3 ZNF763 MICOS13 MARS2 TUBA1B SUGP1 GLO1 KPNA1 NDUFA6 NUCLEOLIN NLRC4 HAX1 LMAN2L NAA10 MYO1D SLC25A1 SF3B5 TMF1 PAF1 WBP4 YTHDF2 CD33 TOMM7 PSMD1 MPHOSPH8 S100P SGPL1 TRA2A SRSF7 HNRNPM SLC35E1 UBA5 NUP98 DEK KDM1A PES1 SEC24D SMPD2 ACADSB SPAG9 DPY19L1 DOCK7 PTPRCAP OSTC LMAN2 NEK10 USE1 NUP205 MFN1 STX3 IARS1 AGR3 SLC35B2 NCOA5 LTBR CANX RAB11A DNAJC1 PKP4 RB1 MANF HSPA9 PSMB2 SKIC8 RAB12 ACIN1 GFUS MRPS23 FLNB SPCS1 RPLP1 MRPL12 RPS3 JUP PGK2 RRP1 MCM2 MGAT5 CDCP1 FDXR WDR74 GATD3 STX4 HMGB3 MAVS COX6C MAGT1 PDIA5 CTAGE9 EPN2 KRT8 HINT3 HTRA2 CUL4A TIMM17B RAB27B MFF IVD LSM2 KRT20 UGDH LOC102724023 CYB5A CLTC MAPK13 ARFGAP1 POLR1D RPL12 DENND2B RPS17 NAPG EXOSC1 CHCHD6 GSR MDH2 TBC1D5 ALYREF RPS10 HSPE1 PGLS LSM14B PHACTR4 RALA FXR2 CD36 COG5 HSPA14 SFPQ NDUFS8 GNPAT TFIP11 LIN7C MRPS34 TXNRD1 H2AC1 TMEM14C PTPN6 ACAD9 PGP ABLIM1 APPL2 COQ7 CTPS1 RTRAF MLH1 SERPINB5 MCM7 AKAP8 MNDA FUT6 TFAM POF1B SUCLA2 VDAC2 GNPDA2 MYO6 CHERP POC1B-GALNT4 MSH6 CPNE3 SNRPD3 HM13 TMEM209 PABPC3 ATP1B1 PTPA HNRNPF RAB14 ECI1 SMU1 ALDH1A3 POM121 BTF3L4 ARL6IP1 RPL32 AKR1C1 ME3 H2BC21 MINDY3 BCL2L15 FTSJ3 ALDH7A1 CRACR2B HSD17B12 HLA-DQB1 NHERF2 MCM4 DENR PYURF SLC25A10 TXNL1 YME1L1 GOSR1 CIAPIN1 GTF2H4 MRPL50 CDK11B EEF1A2 SLC35A2 MRPL24 ARF5 VKORC1 ASNSD1 EEF2 NRAS COPS7A EML3 PSMD2 SRPRB AHCYL2 RMDN3 RDH10 DAG1 GOLGB1 COPS8 NIT2 HSPA1B PKP3 ARMC10 PCBP1 MBNL1 ENDOG COX20 TMEM41B TUBGCP2 CNN3 ANXA4 PAICS HIKESHI CTDSP1 PDXDC1 RAB22A ETFA PDIA4 TUFM PEX16 HSPA4L SMARCD3 FAM114A2 PABPC4 SNX12 NOP16 ATXN2L NPEPPS BCKDHA ZBTB7A XAB2 UGT1A1 COQ9 FAM3A MRPL21 STARD10 KPNA5 TIMM13 DKC1 IDH1 RAB5B SOX13 CLPTM1L VBP1 RPS4Y2 PMVK CHCHD5 TTC19 NCF4 AATF VAT1 HSPBP1 HID1 SPTLC2 MPV17 COPS7B COASY NAA11 RPL10L FBL PRPF3 RAB21 SAP30BP EBAG9 CAND2 MICU1 ATP1A3 BCCIP IYD SCAMP2 DUT ARFIP1 TIMM44 GPRC5A EXOC7 PDS5B XPNPEP1 MPST SLC25A24 RBMX S100A9 MAD2L1 ATPAF2 MRPS22 DHX36 TMX4 YWHAB AP3B1 HIP1R GOLGA7 NUP155 PLEKHA6 MRPL52 SERPINB10 HECTD1 SELENBP1 SNX9 AGMAT ST13 H2AC14 DSP KRT75 S100A12 RAB33B DOCK6 PLEC CLIC1 PBDC1 MRPL49 GNE TRIM59 SRSF6 HIBCH LMNA MTM1 RPL23A MIA3 REEP5 COMTD1 S100A13 CENPV DLST ERBB2 NPM1 CCDC12 PIGG CNOT12 RCC1 SNRNP200 ACOX1 NUDT5 DARS1 ABHD14B PCBP2 ZMPSTE24 NUP160 NRDC ORC2 NUP88 VPS36 MMP8 FHL2 HGH1 CAMK2D RAB11B SCO2 COX15 MCEE PSMA4 CUTA FAM3C CA9 SF3B2 PDK3 SLC27A4 NUP93 SLC25A22 CPT2 NGRN C8orf82 TMUB2 KRTCAP3 SF3B3 EIF3E AGPAT5 SEC63 PPP2R5D ALG5 CNOT7 IDE CYB5R3 NGDN PYGM DNM2 RABGAP1 PGAP4 TUBA4A SART3 WIZ POLR2M YKT6 ATP5F1B PTBP1 ACAA1 SF3B1 IRF3 NAE1 ZDHHC3 PSMD4 GAPDH IARS2 CCT2 FAM50A ELAC2 GMPS D2HGDH GFPT1 CPSF2 CST3 SEC23B CNIH4 DDX21 PMPCA SRSF4 RIC8A TMEM165 MAN1A2 LEO1 ST14 TUBA3E TUBA1A APOD RCC2 CNOT2 BCAP29 ARF1 DDX5 WBP11 YIPF3 UBE2L3 UGT1A10 NUP153 SLC25A46 ATXN2 CPSF1 NOP53 RPN2 NUP107 ATP5PB CAPN5 IPO7 PFKM CEBPZ ATOX1 ENOPH1 AP2A1 EMC4 GALNT3 GIMAP7 NUP85 FKBP3 ATL2 TMEM62 GOLPH3 GPD1L ECM1 POLR1B PADI4 TRIM28 TPRN HACD3 CTAGE6 RHOT2 GSDMB ACP1 LETM1 HACL2 ATP6V1D PRTN3 CPOX CLINT1 ABHD11 SAR1B GYS1 ERGIC1 OGA RBM47 NDUFAF2 TACSTD2 VWA8 EIF1B SEC11C MATR3 SACK1E GET4 ALDH9A1 CAMK2A NAT10 TUBA4B HARS1 NUDCD3 PCNA TRAM1 REEP6 EMC3 RNPEP TBC1D10B HSP90AB1 SYNJ2BP-COX16 RNF213 ANXA7 GOLM1 DCXR HNRNPA0 RPS13 CTSE ATAD3C DDX27 UBE2J1 RAB6A ALG1 MPHOSPH6 ESYT1 AP1B1 SEC24C TMEM115 STEAP3 TYSND1 VAMP3 PLS1 DDX47 RBMXL1 CIZ1 DTNA ATG16L2 CARM1 PDCD6IP NFS1 JUNB RAD21L1 SORD COX6A1 EPB41L2 COX5A FLAD1 GOT1 TECR PRRC1 SLC25A18 LTF PRPS2 PEF1 IGF2BP3 EGFR PHB2 TMTC3 KPNB1 TXLNA PMPCB RIDA RABL6 CDC73 AP3B2 OCIAD1 SAFB TRAPPC3 RPLP0 ITM2C MGLL RBM14 VILL NCF2 RPL10A DDX23 SIRT5 NCBP1 MRPL17 SPR DDX56 CCT4 GFER TMED7 TCOF1 DCTN6 MRPL1 DNAJB1 GCN1 CDK5RAP3 LEMD3 GOT2 RPS2 NUP133 WDR12 RER1 EIF4H RPS4X GDAP1 MUC13 WASF2 CYP2S1 VPS52 UMPS SIL1 EIF2S3 PIGK DDOST NDUFS2 AAR2 COA7 CS VRK2 GHITM EIF4A3 SEL1L TJP1 GMDS CWC27 COG7 PDLIM1 ATP2A1 RAB10 ITGA6 NUDC FUT8 CASK EIF4E1B LASP1 TP53BP1 PRRC2C GPI CDK2AP1 TPD52 APOBR WARS2 PABPC1L2A DNM1L ECHDC3 RPS7 PDS5A SRI TOM1L2 TRMT112 DDX6 CCT7 SYPL1 ATP13A1 CYB5B HEBP1 RAB5A GPAA1 MMP9 PPIG PRPF19 SCRIB TRIP6 RTN3 STX18 PSMC6 VAMP2 STOML2 FAAH ZC3H11A SH3BGRL2 MISP3 MCU MPHOSPH9 COG8 EIF4B BRI3BP ACSL6 SEC11A PNO1 ISY1 WDR55 TSG101 TMEM259 IDH2 PLXNB2 YARS1 CAAP1 BOLA1 AARS1 SLC30A7 GBA1 NT5C3A PPIA CLPTM1 UBE4A ACADVL PTDSS1 ABHD17C YIF1A OLA1 HSPA5 COPE VPS33B MAP2K2 TIMM10 NCAPG S100A16 SDHA CTNNA1 TPM1 SELENOS TTC27 IRF2BP2 BCL7B PTRH2 HDDC3 CDK4 CDC50B TMEM51 REG4 COX5B CHMP5 CCDC97 TP53I11 CDK9 FAM177A1 COG4 FN3K RPS19 SSR3 WDR33 HNRNPH3 ATP6AP2 BET1L NHLRC2 CBX5 MTHFD1L PRDX1 CYC1 ABHD17A CLTB SEC61B PEX13 SF3A2 C6orf47 VPS28 OCLN ATP2C1 TUBB ITM2B MLPH BAIAP2 VEZT ATP12A MRPL41 RPL9 EML4 CGREF1 TCN1 U2AF1 GDF15 UNC45A GNA14 GLG1 XRCC5 ARPIN CDH17 PSMD5 CMTM4 FGR ATIC CDK6 ATP8B1 HDGFL2 PTPRC FKBP1A SIRAL1 NDUFS4 PPME1 ELOC VGLL4 TUBA3C APOOL MAT2A NTPCR SDHC APOO PABIR2 MUC1 PUF60 SEC16A EFNB2 ANAPC5 PFDN6 UGT1A8 TMEM214 KPNA2 CAMP CCNK INTS14 LYPLA1 ANP32D RETN PYCR1 BIN2 KRT4 UQCRB REEP3 GSPT2 PATL1 RPRD1A TUBB8 EPHX1 MRPL4 COPB1 ACSL3 LAMB3 RANGAP1 CNOT9 GPR107 LARP1 AIMP2 TIMM10B EIF6 HIBADH TSFM MYDGF RAB7A CFL1 UBAC1 FCGR3B GNAS ARF3 DDX17 SLC30A6 LNPK CD99 GFM1 PPP2R1B PACSIN2 TMT1B SFXN1 ENO2 ELANE PURB FUBP1 DLG1 SH3GL1 MCM5 ARMH3 PPIF MBOAT7 CNNM3 ANXA10 MPC1 NOMO2 SOX9 SDHAF2 RPL8 GLB1L2 TMPO OXSM EMC7 COPZ1 KRT84 ISOC2 RANBP1 CYP3A5 VIM FRK ZNF90 HNRNPL PPP1CB SMAGP LCP1 CYP3A7 RNASET2 EEF1A1 KHSRP SAR1A SMDT1 CAMK2B KPNA3 C17orf75 AP2B1 BCL7C ISOC1 EPRS1 CHMP2B INTS3 SPI1 IRGQ CCDC51 PNKD EGLN1 MRPL46 ACSS1 BOLA2 NDUFA8 STX7 PIR MTCH1 SUCLG1 ODR4 GALNT7 TRAP1 TOMM34 UBE2I FIP1L1 FOXK1 SCYL3 ROCK2 YWHAH IMPA1 PPP2R5C MYCBP BRAT1 PIP4K2C PABPN1 RAB1B GOLM2 AIF1 H2AC21 SPTBN2 TFRC C1orf198 ERLIN2 CNOT1 C1QBP CHMP4B MRPL39 HAGH ABCB7 COX4I1 SASH3 BDH1 ASL S100A8 MTREX POR CACNB2 WTAP DDX39A FKBP11 CTNNB1 AUP1 TMEM126B EIF1AX ARFIP2 UGT1A6 SPINT2 CSTF2 MYO5B REXO2 HDHD3 MCEMP1 PEX26 TTC38 RBM10 ICAM3 MRPS26 AAGAB FAM162A REEP4 SCAMP1 HCFC1 CAPNS1 DDX20 MRPL54 MRPS31 AFDN MCUR1 ARID1A RPS5 HPS5 APOH RAB25 TOMM6 ATP5MG NDFIP2 VAPB RNASE3 UGT1A7 XRCC1 UBA3 SLC25A15 CTAGE1 FMR1 ANP32B NUBP1 TMED4 DPH1 CDC42EP4 BCLAF1 SDCBP2 PSMD7 RBM3 UCK2 RPL6 RFC2 AGPAT1 MCAT LMF2 PPP2R5A GCHFR CAST TWF1 ALAD OXA1L BPNT1 HSD17B8 L2HGDH EPS8L2 NT5C2 FAM3D TIMM50 CANT1 TST SRP9 HS2ST1 EIF4G3 YAP1 RPS18 EIF1 BTF3 PSMB7 AKR1C4 MRPL3 NAPRT MRPL23 IPO5 BCS1L SSR4 DNAJB12 SF3A3 IGF2BP2 HADHA RAB4A COG1 ABHD16A PEDS1 PAK4 ATP1A4 MDC1 HYOU1 TMEM97 FAHD2A ITPR3 FABP1 MIPEP NR2F2 TFAP4 TAPT1 LRRC59 SEC22B LMO7 PHF6 SLC25A25 F11R SLC25A4 TMEM230 ABHD13 COG3 TTLL12 PAK1 SACK1H HNRNPU DERL1 RPL15 PPIH ME1 FAM120A ATP5F1A AQR CTNND1 LMF1 SRP54 KPNA6 SNF8 EMC1 IFITM1 CLMN SYF2 TMUB1 KRAS VAC14 RINT1 EIF3K MYOF ITGB1 HSPA1L PON2 MGST1 MARVELD2 NELFCD PCYT2 SLC33A1 HADH SLC25A3 RAVER1 TMED10 UQCR10 MRPL15 DPH2 DDAH1 PSMA5 YBX3 NCOR1 CRELD1 OAT DHRS7B QSOX2 EIF2B1 TNPO2 MPZL1 HDLBP XPOT CLUH GOSR2 HNRNPA1 IL16 SBDS SMN1 NOC4L YIPF4 MRPL37 CD2AP RBMXL2 PPHLN1 PRPF8 DDX39B APRT TF SMARCC1 GIGYF2 CDH1 VKORC1L1 FAHD1 MTCH2 STX8 NUP54 BSDC1 TJP3 CIB1 CASP6 MTDH TBC1D15 NOP58 TMED1 TXNDC5 NARS2 HNRNPA2B1 SELENOT BCKDK UBL5 PLRG1 NDRG3 HNF4A RPL3 LIMA1 TUBB4B COG6 ESYT2 CKAP5 TFF1 GAK GTF2I WDR18 COPS3 SRPRA POLD3 IRF2BPL TMPRSS4 ATP6V0A1 RAB6C CHMP3 TUBA8 DDX50 FKBP4 CA2 YTHDF1 VDAC3 CCT6A BAIAP2L2 RUVBL1 NUP43 FAAP100 QPCT TBC1D10A CKMT1B SPINT1 ETHE1 ACSL5 TUBA1C LPCAT4 CHID1 CGN ALG9 GALE CKMT2 GATC SFXN4 CXADR RABAC1 RARS1 WIPF2 TOR1AIP2 HNRNPC HSPA1A UBE2V2 TMEM41A PRSS8 XRCC6 CES2 SLC25A6 SS18 ARL3 SUPV3L1 PDCD5 HMOX2 PHB1 MTX2 MYO1G PPP1R1B KIF5A MRPL2 PPP2R2B RETREG2 TMEM68 RTF1 NANS SAE1 PABPC1 CERS6 AKR7A3 PYCR3 PPM1G RPL22 GORASP2 TUBB1 GALNT12 SUB1 NFATC2IP B3GAT3 CHCHD3 PAXBP1 H2AZ2 PGK1 INIP HNRNPK DAZAP1 ALDH3A1 PSME3 STX12 TVP23B TIMM23 UROD CDS1 MIF VTN GOLGA5 RPS27 CAPN1 HNRNPAB KRT18 CTNNBL1 RPS21 APP RALBP1 DIABLO AHSA1 BROX NONO DGAT1 NTMT1 PCDH1 PRDX3 EPCAM ATP2B1 EPPK1 KRI1 ZW10 PRG3 RING1 IGSF8 YIPF6 TAF7 EMC2 LSM12 PTGES3 RNF114 PABPC1L KYAT3 CLCC1 H2AC20 CARS2 DECR2 API5 ATF1 GFPT2 RRM2 GLRX5 DOCK8 STK26 RPL30 CRYZ MOGS NARS1 MTX1 PTK2 RAB2B BCL2L1 CRCP RPS25 RAB5C IGFBP2 PURA COPG1 ETNK1 STAU1 MRPL18 AMFR H2AX EIF2B2 ITGAM NDUFAF7 SPCS2 AZU1 DNAJA3 MTMR1 IMP3 ADAM9 NAXE EI24 GALNT4 CYP51A1 S100A14 HNRNPUL1 RRM2B AAAS TIMM23B RPS29 XRN2 ENY2 SCP2 PNN PRKAG2 ATP5F1C NOP56 BIN1 LAMTOR1 SURF1 RAB18 SEC61G RNF113A VSIR PRKCB GTF2F1 CCDC126 EIF5B AP2M1 HSD17B2 TBL1XR1 GNG12 CCNB1 BZW2 ITPRID2 GNL3 CARS1 ACBD5 MRPS16 ERLEC1 HSD17B10 SDR16C5 CAPS NT5DC3 CUL4B SNX8 PIGO SYVN1 PPL PIN1 NDUFS3 MSLN CERS2 SF1 NDUFB9 YARS2 DNTTIP2 NDUFS7 ANAPC16 THOC2 VPS35 ISYNA1 SMARCB1 COPA DNM3 TFF2 AKT1S1 ECHS1 KLF5 UBFD1 SAFB2 TMEM238 PIGS ALDH6A1 EXOC8 RPIA DRG1 TM9SF1 USO1 NOSIP EEF1G DYNLRB2 RAB2A NELFE POLR1G PICALM EPX SNAP23 COQ3 CTTN PREB SUCLG2 PLAA TOMM40 DNAJA2 IK RTF2 YWHAQ PAWR SNRPE TAPBP ALDH3B1 HNRNPCL1 WASL NOP9 EIF3L RPLP2 CDS2 CCDC134 CMPK1 CSNK1A1L SVIP PGRMC1 FUS ABCD3 DYNC1LI2 UTP14A SART1 MDH1 CORO1B NDRG1 PPP1R7 SPNS1 EIF3G DPP3 TMEM141 SEPTIN8 TMEM205 LSM8 MCTS1 LACTB2 C12orf43 COG2 PGAM5 HSPA8 CRISPLD1 FAM8A1 MRRF FASTKD2 FNBP1 MAP4 PIGT NSMCE1 RAB1A ADRM1 HRAS ESRRA ERO1B UCKL1 PRMT5 TMC4 DDRGK1 GDA NDUFB11 NCKAP1 TARDBP UBE2G2 PSMG2 PSMD13 ESRP1 VPS53 SPRYD7 PSMB6 YTHDF3 ERGIC2 PPA2 EXOSC9 INTS15 TMEM126A DPM1 GATA4 RUVBL2 GMPPA UBA1 RRP9 CPNE1 DIAPH1 VIL1 AP3S1 NAPA
Column: mmc3.xlsx-TCE_2361_SigProteins_between_Tu-Table_S2_Differentially_expressed_proteins_across_three_groups_Related_to_Figure_2-5_Figure_S3_Figure_S4_and_STAR_Methods_Bioinformatics_analysis
Caption: S2A and S2B. Analysis based on canonical markers for lineage-specific differentially expressed proteins (DEPs, **Table S2**)  Table S2. Differentially expressed proteins across three groups, related to Figure 2–5, S3, S4 and STAR Methods bioinformatics analysis

Paper: PMC10251128
